Paper: PMC8868935
Source: Rummagene, which extracts columns of genes from supplementary tables. Genes are given as human symbols even where the study used another organism, and not in the table's order.

Column: Table_2.docx-0-Supplementary_Table_1_Targets_at_first-stage_nodes_related_to_TSG-6_TNFAIP6_in_AIS
Caption: these targets and the top 3 were CXCL1, CXCL8/IL-8, and EGF (Figure 3D and **Supplementary Table 2**)  AIS-related targets with closely relevant to TNFAIP6/TSG-6  Click here for additional data file
Genes (17): AREG, CDA, CXCL1, CXCL8, EGF, EREG, IDH1, IL1B, IL1RN, IL6, LPAR1, PPBP, PTGS2, PTX3, RHOB, THBS1, TM2D3

Column: DataSheet_1.xls-Additional_file_3-Unnamed_0
Caption: out, which may be AIS-related genes that correlate with TNFAIP6 expression (Figure 3A and **Supplementary Data Sheet 1**)  Differently expressed genes correlated with TNFAIP6 in AIS  Click here for additional data file
Genes (771): ABHD10, ABHD13, ABHD15, ABLIM3, ACKR3, ACOT4, ACRBP, ACSL1, ACTN1, ACVR2A, ADM, ADNP2, AGAP1, AKAP10, AKAP19, AKR1C3, ALYREF, ANKRD37, ANKRD50, AQP9, ARAF, AREG, ARFIP1, ARID5A, ARL4A, ARL4C, ARL5B, ARRDC4, ASAP2, ASF1A, ATF3, ATG2A, ATG4C, ATP6V1A, ATXN1L, AVPI1, AZIN1, B3GNT5, B3GNT7, B3GNT8, B4GALT5, BBS10, BBS12, BCAS2, BCL10, BCL2A1, BCL2L1, BCL7B, BCLAF1, BEND2, BET1, BEX2, BEX3, BHLHE40, BIRC3, BNIP1, BTBD19, BTG1, BTG3, C11orf68, C11orf96, C14orf119, C16orf54, C19orf33, C1orf198, C6orf62, CA2, CA5B, CABP5, CACNA2D2, CALHM2, CARD6, CAVIN2, CCDC126, CCDC59, CCL20, CCL4, CCNH, CCNT1, CCR2, CCR3, CCRL2, CCSER2, CCZ1B, CD160, CD180, CD1A, CD200R1, CD55, CD69, CD83, CDA, CDADC1, CDC20, CDC42EP3, CDKN1A, CEBPA, CENPU, CEP76, CEP78, CETN3, CFL2, CGRRF1, CH25H, CHAMP1, CHCHD4, CHRAC1, CISH, CLC, CLDN5, CLEC1B, CLIC3, CLK1, CLU, CMC1, CMTM5, CMTR2, COQ10B, COX17, COXFA4L3, CPSF2, CPT2, CREM, CRK, CRNKL1, CRY1, CRYBG3, CSNK1E, CSRNP1, CST7, CTNNAL1, CTSA, CTTN, CUL1, CWC25, CXCL1, CXCL2, CXCL3, CXCL5, CXCL8, CXCR4, CXorf65, CYB5D1, CYCS, DACT1, DAPP1, DBF4, DCAF12, DCPH1, DDIAS, DDIT3, DDX39A, DDX3Y, DDX43, DENND4B, DHRS7B, DHRS9, DLG5, DNAAF1, DNAAF2, DNAJB1, DNAJB4, DNM3, DNTTIP2, DOK1, DUSP10, DUSP12, DUSP2, DUSP4, DUSP5, DYNLL1, DYNLT2B, EAF1, ECHDC3, EDN1, EGF, EGR2, EGR3, EHD1, EID3, EIF1, EIF1AY, EIF4G3, ELOVL7, ENC1, ERCC4, EREG, ERLIN1, ERMN, ERN1, ERRFI1, ESAM, ETF1, ETS2, ETV3, EVA1C, EXOC1, EXOC8, EZH2, EZR, F13A1, F2R, F3, FADD, FAM110A, FAM169A, FAM53C, FAR1, FASTKD1, FASTKD5, FAXDC2, FBXO30, FBXO33, FBXO8, FCAR, FDXACB1, FEZ1, FFAR2, FGD4, FGFBP2, FHL1, FHL2, FKBP11, FOS, FOSB, FOSL1, FOSL2, FOXN2, FPGT, FPR3, FRAT2, FRMD3, FZD2, G0S2, GABARAPL1, GADD45A, GADD45G, GALNT12, GAPT, GASK1B, GBP2, GCA, GCFC2, GCH1, GCNT1, GEMIN5, GEMIN6, GET1, GFI1B, GFOD1, GGPS1, GIMAP1, GIMAP4, GIMAP6, GIMAP7, GIMAP8, GIN1, GJB2, GLCE, GNAZ, GNG11, GNLY, GP9, GPAT2, GPR132, GPR18, GPR183, GPR34, GPR35, GPR84, GRAP2, GRB14, GRPEL1, GTF2E1, GTF3C1, GUCY1A1, GUCY1B1, GZF1, GZMB, GZMM, H2AC14, H2AC6, H2AC8, H2BC11, H2BC12, H2BC12L, H2BC21, H2BC5, H2BC9, H4C8, HAPSTR1, HAUS3, HCAR3, HEATR5A, HES1, HEXIM2, HEY1, HHEX, HIVEP1, HMGCL, HMGCS1, HOXA5, HSPA13, HSPA5, HSPA9, ICAM1, ICOS, ID2, IDH1, IDI1, IER3, IER5, IFIT1, IFNB1, IFNG, IFRD1, IGIP, IKZF5, IL12A, IL18R1, IL18RAP, IL1A, IL1B, IL1RN, IL2RB, IL6, ING3, INSIG1, IRAG1, IRAK2, IRF1, IRF2, IRF5, IRS2, ITGB3, ITPRIP, IVNS1ABP, JMJD6, JMY, JOSD1, KANSL2, KBTBD2, KBTBD8, KCNA3, KCNE3, KCNJ2, KCTD12, KCTD21, KDM5D, KDM6B, KIF2A, KLF5, KLF9, KLHL15, KLHL21, KLRC3, KLRF1, KPNA2, KRT10, LAMB3, LDLR, LGALS12, LGALSL, LGR6, LINGO2, LPAR1, LPAR5, LPCAT1, LPXN, LRRC25, LRRN3, LYL1, LYPD3, LYPLAL1, MAFB, MAFF, MAP3K1, MAP3K7, MAP3K7CL, MAP3K8, MAPK14, MAPK1IP1L, MAPK6, MARCKS, MASTL, MATK, MED10, MEF2C, MEIS1, METRNL, METTL13, MFSD2A, MGAT4A, MGME1, MINPP1, MIS12, MLF1, MLH3, MMRN1, MN1, MNDA, MOAP1, MOB1B, MOSPD2, MPHOSPH6, MPIG6B, MPP1, MRM2, MRM3, MS4A6A, MSC, MSN, MSRB1, MTFP1, MXD1, MYL9, MYLIP, MYLK, MYZAP, NAF1, NAGK, NAGS, NAMPT, NAP1L5, NCR3, NDUFV3, NEXN, NFE2, NFE2L2, NFIL3, NFKB2, NFKBIA, NFKBIB, NFKBID, NFKBIE, NFKBIZ, NFXL1, NIF3L1, NINJ1, NINL, NIP7, NKG7, NLRC4, NLRP12, NLRP3, NOCT, NR1D2, NR4A2, NR4A3, NRGN, NRIP3, NSMCE3, NT5C3B, NT5M, NUAK1, NUDT11, NUDT15, NUP160, NUP42, NUP43, NXT1, OLIG1, OSBPL11, OSR2, OST4, OTUD1, P2RX5, P2RY10, P2RY12, P2RY13, PAQR8, PARP15, PARS2, PBX1, PCED1B, PDCD4, PDE4B, PDE4D, PDGFC, PDIA3, PDK4, PDZD8, PEAR1, PELI1, PEX11B, PF4, PFKFB3, PGRMC1, PHACTR1, PHF23, PHLDA1, PHLDA2, PIGA, PIGW, PIK3R1, PIM3, PIP4P2, PLA1A, PLA2G12A, PLA2G4A, PLAAT1, PLAU, PLAUR, PLEKHO1, PLK2, PLK3, PLPP6, PMAIP1, PNPLA8, POLK, POLR1F, POLR1G, PPBP, PPIF, PPP1R15A, PPP1R15B, PPP1R16B, PPP1R3D, PPP2CA, PRAG1, PRC1, PRDM1, PRKAR2B, PRKCD, PRKRA, PRR7, PRSS23, PRUNE1, PRXL2C, PSMB5, PSRC1, PTCRA, PTGDS, PTGER2, PTGER4, PTGS1, PTGS2, PTRH2, PTS, PTX3, PUDP, PYHIN1, QNG1, RAB10, RAB31, RAB38, RABGEF1, RALBP1, RALGDS, RAP1GAP2, RAP2C, RAPGEF2, RASD1, RASGEF1B, RBM12B, RBM39, RBM4, RBM4B, RBM7, RBMXL1, RBX1, REL, REM2, RGCC, RGS1, RGS18, RHEBL1, RHOB, RHOBTB1, RIGI, RILPL2, RIMOC1, RIPK2, RLIM, RMI1, RNASE6, RNASEL, RND1, RNF103, RNF125, RNF139, RNF144B, RNF19B, RNMT, RORA, RPS4Y1, RRAS2, RSRC2, RTP4, RUNX3, S100A10, S100A11, S100B, S1PR3, S1PR5, SACK1D, SAMSN1, SAV1, SDC4, SDE2, SEC23IP, SELENOK, SELP, SEPHS2, SERPINB2, SERPINB9, SERTAD1, SETBP1, SGK1, SH2D2A, SH2D3C, SIDT1, SIGLEC9, SIK1, SLC16A6, SLC19A2, SLC22A15, SLC25A33, SLC2A3, SLC2A6, SLC37A2, SLC40A1, SLC46A2, SLC5A6, SLC71A1, SLC7A5, SLFN11, SMAD1, SMIM13, SMIM5, SNRNP200, SNX20, SNX27, SOCS3, SOWAHC, SP1, SPARC, SPATA2, SPATA2L, SPRY1, SPTY2D1, SPX, SSBP1, ST6GALNAC3, ST8SIA4, STARD4, STK38L, STX11, SUPT3H, SYAP1, SYNGR3, SYTL3, TAF13, TAF1D, TAF5L, TAL1, TAMALIN, TBC1D2, TBC1D23, TENT4B, TENT5C, TFDP2, TFEC, TGFB1I1, TGFBR3, THAP2, THBD, THBS1, TICAM1, TIMM23B, TIPARP, TIPE2, TLE1, TLNRD1, TLR1, TLR6, TM2D3, TMCC3, TMEM140, TMEM185B, TMEM186, TMEM40, TMEM45A, TMEM60, TMEM88, TNFAIP3, TNFRSF1A, TNFRSF8, TNFSF10, TNFSF4, TNFSF9, TOE1, TOGARAM2, TOX, TP53INP2, TREM1, TREML1, TRIB1, TRIM21, TRIM27, TRMT10C, TRMT1L, TRPS1, TSEN54, TSPAN33, TSPOAP1, TSPYL2, TSPYL4, TSPYL5, TST, TTC7B, TUBB1, TUBB2A, TUBB6, TXNIP, UAP1, UBE2J1, UBE2S, UBTD2, ULBP2, USP36, USP9Y, UTY, VCPKMT, VIM, VPS37B, WDCP, WDR5B, WHAMM, XK, YAE1, YES1, YRDC, ZBTB1, ZBTB10, ZBTB21, ZBTB24, ZBTB25, ZBTB34, ZBTB43, ZBTB5, ZC3H12D, ZCCHC18, ZFAND2A, ZFC3H1, ZFY, ZKSCAN4, ZNF136, ZNF14, ZNF165, ZNF184, ZNF185, ZNF2, ZNF217, ZNF232, ZNF256, ZNF26, ZNF267, ZNF281, ZNF322, ZNF331, ZNF350, ZNF404, ZNF571, ZNF628, ZNF639, ZNF669, ZNF691, ZNF780A, ZNF786, ZSCAN26
